Source: Rummagene, which extracts columns of genes from supplementary tables. Genes are given as human symbols even where the study used another organism, and not in the table's order.

Genes (10): ATP2A2, GANAB, GOLGB1, HSP90B1, HSPA5, HYOU1, KTN1, PDIA3, PDIA4, RRBP1
Column: ppat.1013597.s016.docx-0-More_abundant_proteins_in_lysosome-containing_fractions_purified_from_reovirus-infected_cells

Genes (10): ACTN4, AHNAK, AHNAK2, FLNA, FLNB, IQGAP1, MYH9, SPTAN1, SPTBN1, TLN1
Column: ppat.1013597.s016.docx-1-Less_abundant_proteins_in_lysosome-containing_fractions_purified_from_reovirus-infected_cells

Genes (10): ACTB, ACTG1, ANXA2, CLTC, HSPA8, KRT1, KRT10, KRT9, MYH9, PKM
Column: ppat.1013597.s016.docx-2-Proteins_associated_with_extracellular_viruses_purified_from_HBMECs

Genes (10): ACTB, ACTG1, HSP90AA1, HSP90AB1, HSPA8, KRT1, KRT10, KRT2, KRT9, TUBB3
Column: ppat.1013597.s016.docx-3-Proteins_associated_with_extracellular_viruses_purified_from_L929_cells

Paper: PMC12543285
